Source: Rummagene, which extracts columns of genes from supplementary tables. Genes are given as human symbols even where the study used another organism, and not in the table's order.

Genes (104): PLK1, ASPM, PRPF31, CDC20, SF3B2, WDR82, TAF6, SNRPA1, RAD54L, WDR46, ZW10, TUBB4B, CDC40, SNRNP200, PPP1R8, TK2, RPA1, CUL4B, RACGAP1, SMC4, DHX8, RRM2, WBP11, ANLN, MCM3, RFC2, LSM2, TPR, ANAPC5, CNOT3, DDB1, SF3A1, KNTC1, U2AF1, SF3B1, TUBGCP4, WDR75, PRC1, KANSL3, MASTL, XAB2, SMC3, TXNL4A, CCNB1, CTPS1, SF3A2, EIF3D, THOC2, CIT, GTF3C3, KIF11, BUB3, TUBG2, AURKC, PRIM2, MSH6, KIFC1, KIN, ANAPC10, NCAPG, TYMS, XRN2, KIF23, PCNA, SLU7, EIF3A, CASP7, DCAKD, SNRPE, TBK1, RBBP7, EIF3E, PRPF3, ORC5, MCM7, PIAS1, NOC3L, CDT1, TOP2A, CKAP5, SF3B6, FRG1, ECT2, CPAP, MAPRE3, ZMYM4, POLA1, NIFK, KIF18A, SMC1A, TFDP2, SMC2, SART1, TRRAP, INTS14, ORC2, CWC15, RRP1B, PSMC1, SF3A3, U2AF2, NCAPD2, SCAF4, EIF3I
Column: pone.0014737.s003.xls-Supplemental_table_2-Unnamed_2
Caption: Affymetrix probesets that comprise the DM signature together with their z-scores are reported in **Table S1**  Ranking of the Affymetrix probesets of the DM signature according to their z-scores. The Affymetrix probesets associated with the DM signature genes are ranked according to their Cox z-score computed on the training dataset (Pawitan). The contribution to the difference in score between poor and good prognosis patients in the other datesets is also reported. The phenoclusters associated with the Drosophila genes [20] are abbreviated as follows: CA, chromosome aberrations; CC1, loss of sister chromatid cohesion in heterochromatin; CC2 aberrant lateral chromosome condensation; CC3, aberrant longitudinal chromosome condensation; CS1, defective chromosome duplication; CS2, precocious sister chromatid separation; CS3 and CS4, lack of sister chromatid separation; CS5, defective chromosome segregation during anaphase; SA1, short spindles; SA2, spindles with a low MT density; SA3, poorly focused spindle poles; SA4 miscellaneous spindle defects; SC1, defective chromosome condensation and cytokinesis; SC2, multiple mitotic defects; SC1, defective in early cytokinesis; SC2, defective in late cytokinesis.(0.06 MB XLS)  Click here for additional data file

Paper: PMC3046113
